Paper: PMC11354332
Source: Rummagene, which extracts columns of genes from supplementary tables. Genes are given as human symbols even where the study used another organism, and not in the table's order.

Column: ijms-25-08845.nxml-Table_5-Related_Gene
Genes (15): AP1B1 CACNB2 CFAP61 DUOX1 FMNL2 LDB3 LRP1B NCAM2 OPN4 PHACTR3 PLD3 RELN TACR1 TMEM132C ZP2
